Paper: PMC11371815 (part 5 of 5)
Source: Rummagene, which extracts columns of genes from supplementary tables. Genes are given as human symbols even where the study used another organism, and not in the table's order.

Column: 41467_2024_50632_MOESM5_ESM.xlsx-Fig_2c_-Mito_Corrected_Proteins-Unnamed_63; 41467_2024_50632_MOESM5_ESM.xlsx-Fig_2c_-_PRE_IvII_-_MitoCorr-Unnamed_46; 41467_2024_50632_MOESM10_ESM.xlsx-Fig_7c_-_Heatmap_ZScores-Unnamed_1; 41467_2024_50632_MOESM10_ESM.xlsx-Fig_7c_-_Heatmap_ZScores-Unnamed_65
Genes (387): MRPL40, SLIRP, AUH, CYCS, IBA57, AK3, ALDH5A1, GCDH, FHL1, MTFR1L, UQCC2, NDUFV3, SLC25A3, HIBADH, SDHB, MRPL58, SCCPDH, CPT1B, ABHD10, GCSH, HDHD5, HAGH, GPT2, CYB5R3, NDUFA10, COXFA4, SLC25A24, ECI2, BOLA3, LRPPRC, CYB5B, ALDH1B1, DNAJC19, HSDL2, HCCS, NDUFS8, ACADSB, DHODH, HSPD1, PMPCB, CALR, IMMT, TST, RAB11B, IVD, NDUFA9, CRYZ, MTIF2, NDUFA5, APEX1, ACSL3, MCEE, NDUFA2, NDUFB11, ECHDC3, PARP1, OPA1, CLIC5, SCP2, TXNDC12, CISD1, NNT, MFF, TIMM50, MRPS35, SPRYD4, ETFB, PCCA, SUCLA2, SSBP1, PNPT1, SUCLG2, MAOB, TRAP1, APOO, LYRM7, ABHD11, DAP3, IDH3A, PLGRKT, DLAT, PGK1, PRDX3, VDAC3, NIPSNAP3A, QDPR, PDK2, ATP5PO, AK2, GPX1, UQCRC1, NDUFA6, HADHA, MTIF3, VDAC1, ATAD3A, ATP5F1D, NDUFAF3, PTPN11, OCIAD1, GLRX5, ALDH2, ECHDC2, PPTC7, MRPL44, SAMM50, GPX4, NDUFC2, ACSF2, ACADVL, TOMM70, FAHD2A, OXCT1, MRPS28, RUVBL2, RTN4IP1, MLYCD, MDH2, LACTB, HNRNPK, PDHB, HTRA2, LONP1, MRPS22, TACO1, PMPCA, VDAC2, ALDH4A1, ABCB7, SUCLG1, HSPB1, NAPG, ISCA2, MRPL41, NDUFA7, ACO2, DNAJA3, HMGCL, PDP1, UQCRFS1, MYH9, PTRH2, ECH1, COX4I1, NMNAT3, ALDH3A2, GLUD1, ATP5MG, ETFDH, ME2, BDH1, SQOR, DLD, PTCD3, MRPL1, MRPS7, RPS3, DNM1L, GFM1, MPST, SIRT3, NDUFS2, AGMAT, ISCU, ALDH1L1, OGDH, TOMM34, MRPL48, NDUFA12, HSD17B8, ALDH6A1, APOOL, ACAD8, CCDC127, SOD2, MYH10, COQ6, MRPS31, NDUFB4, PARK7, ACTB, MAVS, CBR4, NDUFB10, AKR7A2, NUDT9, ETFA, COX7A2L, UQCR10, ATP5PB, TUFM, ISOC2, MRPL46, PPIF, NDUFB3, ATP5MF, ECHDC1, ACOT9, PLPBP, MRPS23, NDUFS1, ALDH7A1, FUNDC2, CHCHD4, PDHX, DECR1, MRPS33, MRPS27, ATP5F1A, CRAT, RAB5C, MRPL50, NDUFA8, ATP5F1E, ACAT1, FECH, CLYBL, MRPL39, NDUFB8, IDH2, GRHPR, AIFM1, DBI, MCCC1, PHYKPL, MRPS18B, TIMM44, CHCHD3, GPD2, CLIC4, SPG7, MCCC2, NFU1, NDUFS4, BCL2L13, COX7C, RMDN1, ACSL1, NDUFV2, ATAD1, IDH3G, SLC25A11, NDUFV1, SLC25A12, FIS1, ATPAF1, PPA2, ATP5PD, MGST3, ATP5F1B, UQCRQ, AKAP1, SLC25A4, TRMT10C, COX5A, LETM1, SAR1B, ATP5IF1, IDH3B, LDHD, LAP3, GSTK1, MACROD1, CS, PIN4, DLST, YME1L1, COA6, SARS2, HSPA9, PRKACA, COX5B, UQCRC2, L2HGDH, GRSF1, NDUFAF2, SH3GLB1, SCO1, PRDX5, COQ5, GRPEL1, CPT2, PITRM1, DCXR, AFG3L2, PAICS, MTCH2, GOT2, NDUFS7, CKMT2, KGD4, FH, MRPL9, PNPO, BCKDHA, ECHS1, ACADM, CANX, LAMC1, HADHB, MAPK12, TMLHE, COX19, NDUFB7, NAXE, COX6B1, ACADS, DGLUCY, CLPP, NDUFS5, NDUFA11, SIRT5, FXN, PDHA1, UQCRH, NDUFS6, NAXD, UQCRB, GLOD4, HIBCH, NDUFB5, SNCA, PHB2, GSR, CNP, TFAM, NDUFB6, COQ7, IARS2, MSRB2, MICU1, MCU, DBT, NIPSNAP2, FKBP4, PAM16, FAHD1, MRPL53, GADD45GIP1, HSD17B10, CYC1, NLRX1, STOML2, ATP5ME, NDUFB9, SFXN1, ENDOG, P4HB, SDHA, NDUFAF4, ATP5F1C, HSPE1, PTGES2, TXN2, NUBPL, MECR, ACSS1, BNIP3, SURF1, HADH, COX7A1, DIABLO, PCCB, HINT2, PLIN5, HSPA5, ATP5PF, SUOX, CD38, RIDA, ADHFE1, TSFM, MTX2, MRPL49, ECI1, COQ8A, COQ9, COX6C, NDUFS3, COQ3, ACAA2, NDUFA13, SYNJ2BP, C1QBP, ALDH9A1, GSTZ1, BCKDHB

Column: 41467_2024_50632_MOESM8_ESM.xlsx-Fig_5c_-_Venn_Diagram_List-Unnamed_4
Genes (36): CKB, CALD1, SUOX, CYB5R3, TNNT1, ANKRD2, MYOZ2, ATP5F1D, XIRP1, ACSS1, MYH7, HADHA, CRYAB, CRAT, CASQ2, RAB21, MDH1, TPM3, MYL2, PDLIM1, ACADS, MYOM3, AQP1, TGM2, PGM5, LDHB, KRT4, IDI2, TMPO, SERPINB6, ETFB, MYL3, KLHL40, COQ7, TNNI1, ALDH1A1

Column: 41467_2024_50632_MOESM8_ESM.xlsx-Fig_5c_-_Venn_Diagram_List-Unnamed_22
Genes (62): TNNT3, CAB39, AGL, PGM1, QDPR, GPD2, PHKB, TNNC2, GPI, SLC25A12, PKM, PPP3CB, AK1, ENO3, MYH2, UNC45B, MYL4, LDHA, MPI, CD38, ADSL, CMBL, PFN1, TOM1L2, PHKA1, RPA3, HINT1, LRPAP1, PFKM, FBP2, ATIC, NAMPT, MYL11, MYL1, ALDH1L1, GPD1, CLIC5, EEF1B2, DYNLL2, NMNAT1, ATP2A1, WDR44, CACNB1, NUTF2, PITPNA, DCTN2, CACNA1S, GAPDH, GLRX, CASQ1, NAP1L4, MYBPC2, PROB1, TPI1, PGAM2, MYH6, SERPINF1, INPP1, TNNI2, PPP3R1, MYOZ3, PGK1

Column: 41467_2024_50632_MOESM8_ESM.xlsx-Fig_5c_-_Venn_Diagram_List-Unnamed_23
Genes (15): MYBPC2, TNNC2, CLIC5, MYH2, TNNT3, PGK1, GPS1, ATXN2, LDHA, SIT1, MYL1, PPP3R1, MYL11, AK1, ENO3

Column: 41467_2024_50632_MOESM8_ESM.xlsx-Fig_5c_-_Venn_Diagram_List-Unnamed_26
Genes (50): MYH6, GPD2, ALDH1L1, INPP1, GLRX, TNNI2, GPD1, FBP2, CASQ1, UNC45B, HINT1, PHKB, QDPR, CD38, PFN1, PFKM, MYOZ3, NAP1L4, SLC25A12, AGL, DYNLL2, SERPINF1, PITPNA, ATIC, MYL4, CACNA1S, CAB39, NMNAT1, PROB1, LRPAP1, ADSL, RPA3, NUTF2, TOM1L2, PKM, PGAM2, EEF1B2, NAMPT, DCTN2, ATP2A1, WDR44, CMBL, TPI1, GPI, MPI, CACNB1, PPP3CB, GAPDH, PHKA1, PGM1

Column: 41467_2024_50632_MOESM8_ESM.xlsx-Fig_5d_-_Venn_Diagram_List-Unnamed_1
Genes (30): MYL11, MYOZ2, GPS1, MYH7, PGK1, AK1, MYL3, TNNC2, LDHB, IDI2, ANKRD2, TST, PDLIM1, MYL2, CYB5R1, ATXN2, DPYSL3, TNNT3, LDHA, TNNT1, ECH1, PPP3R1, MYH2, ATP2A2, MYL1, CLIC5, MYBPC2, ENO3, TNNC1, MDH1

Column: 41467_2024_50632_MOESM8_ESM.xlsx-Fig_5d_-_Venn_Diagram_List-Unnamed_2
Genes (205): IGFN1, ANP32A, MYOZ2, HADHB, RAB21, AGL, GCSH, PLIN5, ALDH1L1, ECI1, ALDH5A1, PCMT1, MAOB, PPIF, RANGAP1, TNNI2, ATP2A2, NNT, PELO, SMYD1, AK1, CLIC1, NDUFA13, PDLIM1, LMOD2, RYR1, ALDH1A1, PTGR1, TXN2, LDHB, GAPDH, HSDL2, MYOM2, RPS3, TPM3, ENO3, ARL6IP5, ETFA, SUCLG2, CAB39, CRAT, EEF1B2, QDPR, FBP2, TIMM50, MYOZ3, TNNT3, PHKB, CKB, CMBL, CYB5R1, PHKA1, DECR1, LDHA, ALDOA, CACNA2D1, PPA2, PGK1, IDH2, EIF4E, PHKG1, CUTC, SMTNL2, ACAA2, PKM, KLHL40, CKM, TPI1, CASQ1, ACADSB, CACNB1, MYH7, ALDOC, TNNC1, YWHAZ, MYL1, ANKRD2, COX7A2L, CD36, GPD1, GPD2, DLD, PDLIM7, NOS1, PYGM, ABHD14B, PGM5, FHOD1, ECI2, CASQ2, SOD2, DPYSL3, COQ7, MYL2, PACSIN3, ADHFE1, EIF5, ADSL, SSBP1, MYH14, NT5C1A, MPST, SBDS, HADHA, CAPZA2, MYL11, MCU, GPT2, ACTN3, RCSD1, MYH3, TNNC2, PFKM, ALDH7A1, LRRC20, PREP, MYOT, MYH6, HADH, IMPDH2, PFN2, TNNI1, IDI2, ECH1, STIM1, GLRX, GPI, INPP1, DNAJA4, UNC45B, MYH4, DBT, FABP3, ACADS, OXCT1, ACADM, ACSS1, CCDC124, MYL4, CBR4, ATP2A1, ATIC, ALDH2, CPT1B, NDUFB10, S100A13, RPN1, PPP3CB, BPGM, CAVIN2, TNNT1, CUL1, SNTB1, ABHD10, ETFB, ADSS1, PDCD6IP, CA3, HRAS, PCCB, PPP3CA, NMNAT1, LRPAP1, NT5DC1, MYBPC2, NDUFB3, MYH2, DDAH1, MTPN, GPD1L, PPP3R1, PAK1, BTF3L4, CRYAB, MYL6B, ANXA4, MDH1, PSME2, BSG, DNPH1, CHCHD3, TPPP3, CD38, NAP1L4, VDAC1, DYNLL2, PRDX6, DYSF, MYL3, AHSA1, LMCD1, PGAM2, LANCL1, ASS1, GAMT, NAMPT, MCEE, SCRN2, COBL, STMN2, TPM1, ME1, NIBAN1, MYOM3, PGM1

Column: 41467_2024_50632_MOESM8_ESM.xlsx-Fig_5d_-_Venn_Diagram_List-Unnamed_5
Genes (125): ECI1, MPST, MYH3, BSG, GAMT, ANXA4, LMOD2, TPPP3, EIF4E, ACADM, RANGAP1, CPT1B, NOS1, CACNA2D1, PHKG1, RPS3, SUCLG2, MYOT, TPM1, NNT, CBR4, RCSD1, PPIF, GPD1L, ALDH7A1, COX7A2L, PDLIM7, DYSF, TIMM50, HSDL2, ANP32A, TXN2, SCRN2, CAPZA2, MYH4, ETFA, LMCD1, ASS1, MAOB, S100A13, RYR1, DNAJA4, DECR1, ACADSB, GCSH, LANCL1, MYOM2, ALDH5A1, CAVIN2, ABHD14B, PPA2, ALDH2, ACTN3, MYL6B, PAK1, MCU, DLD, HADHB, CUTC, PACSIN3, IDH2, DBT, OXCT1, PCMT1, ADSS1, NDUFB10, CHCHD3, PLIN5, PSME2, PYGM, ACAA2, STIM1, NDUFA13, CA3, SBDS, CUL1, PTGR1, ALDOA, BTF3L4, FHOD1, YWHAZ, BPGM, SSBP1, MCEE, PPP3CA, FABP3, SOD2, AHSA1, MTPN, GPT2, LRRC20, PDCD6IP, VDAC1, RPN1, CCDC124, PELO, NT5DC1, PREP, COBL, DNPH1, CKM, NDUFB3, SMYD1, NIBAN1, ECI2, IGFN1, IMPDH2, CLIC1, NT5C1A, HADH, EIF5, ABHD10, MYH14, SNTB1, PCCB, HRAS, CD36, ARL6IP5, ALDOC, PRDX6, SMTNL2, DDAH1, ME1, STMN2, ADHFE1

Column: 41467_2024_50632_MOESM8_ESM.xlsx-Fig_5d_-_Venn_Diagram_List-Unnamed_6
Genes (23): MPI, DCTN2, TGM2, CYB5R3, TMPO, SERPINF1, ATP5F1D, CALD1, SLC25A12, KRT4, PITPNA, XIRP1, RPA3, TOM1L2, SERPINB6, HINT1, WDR44, PFN1, CACNA1S, AQP1, PROB1, NUTF2, SUOX

Column: 41467_2024_50632_MOESM11_ESM.xlsx-Supp_Fig_2a_Heat_Map_Z_scores-Unnamed_3
Genes (388): SURF1, ATP5MF, ECI1, MRPL40, NDUFA2, CRYZ, PHYKPL, TSFM, HADH, PAICS, ISCU, PCCB, OCIAD1, ACADS, SH3GLB1, ATP5F1E, GLRX5, SPRYD4, PTGES2, NIPSNAP2, ATP5F1D, MRPS28, PTCD3, LRPPRC, HSD17B8, NFU1, ACAT1, HTRA2, NDUFS6, NDUFB7, MECR, SARS2, GCDH, PDK2, ETFDH, NDUFV3, RAB11B, GOT2, RPS3, MRPL41, L2HGDH, TUFM, ALDH1B1, ALDH2, ATP5F1C, ATP5PF, PIN4, LYRM7, TMLHE, GPD2, NDUFB6, NMNAT3, OXCT1, ETFA, NDUFV2, MICU1, HIBCH, PARK7, MRPS23, NDUFB4, SFXN1, CRAT, AUH, PDHB, CALR, MRPS22, VDAC2, MRPS7, NDUFA7, AK2, UQCRQ, FECH, SAR1B, HSPA9, NDUFAF2, DBI, ACO2, RMDN1, TXN2, DGLUCY, DLAT, ECHS1, MACROD1, NUBPL, DLD, PHB2, NDUFS8, ECI2, NDUFB5, SDHB, FAHD1, CPT2, SYNJ2BP, UQCC2, MSRB2, DNAJC19, DHODH, SUOX, NDUFS4, MCCC2, ACADVL, MRPL58, STOML2, MRPL1, PDHX, PCCA, TST, ATP5MG, BCL2L13, PLGRKT, GPX1, MCCC1, ECHDC3, ALDH4A1, SPG7, MYH9, SLC25A24, MYH10, NDUFA11, ABCB7, HSD17B10, ACSS1, IBA57, BDH1, NAPG, PTPN11, AKR7A2, SLIRP, LACTB, CD38, MTCH2, NLRX1, NDUFA13, CLPP, NDUFA9, OGDH, PDHA1, PNPT1, NDUFV1, NDUFC2, PRDX5, SCP2, MRPL53, HNRNPK, TACO1, DAP3, ECH1, NDUFA6, SUCLG1, PITRM1, COX7C, ATP5F1B, COX5A, CYB5B, NDUFS7, PDP1, CHCHD4, ATP5PB, COX6C, APOO, ALDH5A1, VDAC1, COQ6, HSPA5, HSPD1, CANX, SUCLA2, VDAC3, MTIF2, CISD1, ISCA2, ECHDC2, MRPL9, GSTK1, BCKDHB, FAHD2A, LETM1, BCKDHA, NUDT9, ETFB, FH, SIRT3, HDHD5, SDHA, NDUFB10, TFAM, RUVBL2, ISOC2, AK3, RIDA, MAVS, NDUFB9, ALDH9A1, MCEE, ACAA2, NDUFB8, HIBADH, CYB5R3, ECHDC1, ATP5IF1, COQ7, HSPE1, ENDOG, COQ3, SCCPDH, SOD2, CS, PNPO, SNCA, UQCRB, MGST3, SIRT5, SLC25A4, IDH3A, SAMM50, IMMT, HSPA1A, UQCR10, PLPBP, HINT2, PPIF, NDUFB3, IDH3B, MDH2, IDH2, APEX1, GRSF1, CYC1, GLUD1, SCO1, AKAP1, DBT, NDUFS5, COX4I1, GSR, NDUFA8, ATAD1, HSDL2, NDUFA5, MAOB, COQ5, GCSH, HAGH, DCXR, ABHD11, BOLA3, COX7A1, ATP5F1A, MRPL44, GLOD4, PARP1, FUNDC2, LONP1, ALDH3A2, NDUFAF4, SQOR, GRPEL1, SLC25A3, RAB5C, AIFM1, MTX2, TOMM70, SLC25A12, MRPS33, AFG3L2, MRPL50, ACSL3, MPST, DNAJA3, PPA2, UQCRC2, UQCRH, COX19, TIMM50, MLYCD, ALDH1L1, YME1L1, HCCS, PTRH2, ACSF2, DIABLO, PGK1, COX6B1, COQ8A, SSBP1, MAPK12, ATP5PD, PRDX3, ACAD8, CYCS, NDUFAF3, MRPL49, NDUFS2, NDUFB11, GADD45GIP1, ACADM, ATP5ME, NDUFS3, NDUFA12, ATPAF1, MTFR1L, NDUFS1, ATP5PO, ALDH6A1, CLIC5, C1QBP, IVD, MRPS31, CNP, HSPB1, TRAP1, LDHD, PRKACA, TRMT10C, HADHB, PAM16, ACOT9, MRPL48, GPX4, P4HB, FKBP4, IDH3G, ADHFE1, NIPSNAP3A, DECR1, ALDH7A1, CLIC4, APOOL, MTIF3, NAXE, HADHA, UQCRFS1, MRPS18B, ME2, PLIN5, CHCHD3, COA6, ACSL1, NAXD, BNIP3, TOMM34, IARS2, CCDC127, PPTC7, GPT2, TIMM44, AGMAT, KGD4, COQ9, PMPCB, LAMC1, MFF, QDPR, LAP3, CBR4, SUCLG2, FIS1, DLST, GFM1, MCU, GSTZ1, TXNDC12, PMPCA, SLC25A11, ACTB, ABHD10, COX5B, NDUFA10, OPA1, ACADSB, FXN, COXFA4, DNM1L, NNT, MRPS35, FHL1, MRPL46, CKMT2, HMGCL, MRPL39, RTN4IP1, GRHPR, CLYBL, UQCRC1, ATAD3A, MRPS27, COX7A2L, CPT1B

Column: 41467_2024_50632_MOESM12_ESM.xlsx-Reliability-Unnamed_2
Genes (1088): MYL2, ENDOD1, HRC, SYPL2, SERPINC1, SAMM50, ANXA3, FTH1, TXN2, ATP5PO, LONP1, HSPB8, PDCD6IP, MACROD1, SBSN, PDCD5, SNTA1, NAXE, HTRA2, SELENBP1, LMNA, PRKCSH, GPT, NAE1, FLNC, GANAB, GDI1, ACY1, TCAP, NDUFB11, RPL22, SOD2, CYB5B, RPLP2, UQCRQ, ACAD9, PEPD, NBEA, GFM1, VDAC1, CDC37, LACTB, COQ6, YWHAE, CFL1, SLC25A4, IAH1, PDLIM7, BIN1, SERPINB3, DCPH1, LGALS1, ACADS, LYST, ABHD14B, GSTO1, IMPA1, SERPINA3, DYNC1H1, PPP5C, JPH1, UBA1, FBN1, CAMK2D, FHL3, TWF2, H1-0, TNNT1, TOM1, TNNC1, EDF1, CACNA1S, CCT5, HIGD1A, LETM1, DNAJC11, DPP3, NIPSNAP3B, FNTA, DES, RPL11, AZGP1, FUNDC2, GSTM3, MYL6, GSTM2, DHRS7, HSD17B10, PSMC2, GPX4, NAP1L4, EPM2A, PSMD3, COX7A1, TGM2, NID2, LCN1, VWA8, MRPS9, GCSH, PGRMC2, DAG1, PHB2, COQ9, NDUFA12, AK3, DCD, PSMC1, COL6A2, FGB, UBE2L3, ACADSB, NDUFA10, OCIAD1, AOC3, CES2, TFAM, FABP4, PTGR2, FGA, COX4I1, C3, MT-CO2, MAP3K20, MMAB, ANXA4, BAG3, TRIM72, ALDOC, NIPSNAP3A, GRB2, UQCRC1, COL4A1, CLIP1, DNAJA3, RPL4, AMPD1, SNTB1, SPRYD4, LAMB1, PDHA1, DLST, MYH2, SH3BGR, HLA-B, LDB3, SGCG, MTCH2, PNP, DYSF, CA2, CRAT, HSPE1, TXLNB, COMTD1, CAT, PRKRA, AHNAK, BLMH, PDP1, IBA57, EZR, SIRT3, TMLHE, PLIN2, NDUFS3, WDR1, MYOM3, ACSL3, TPM3, DSC3, RPSA, YBX3, RPL10A, MECR, CIRBP, PSMB1, HHATL, COL1A2, ATP5PB, ATIC, HSD17B4, STIM1, IPO5, DNM1L, SMC1A, CCT4, CASP14, SLC25A13, CUL1, TINAGL1, PSME2, GAPDH, SGCA, HNRNPK, TPT1, APEH, ATP2A3, SFXN1, DHRS7B, PHB1, HNRNPH3, MAPK12, COXFA4, GRSF1, TPM1, OGDH, RTCB, ACTN1, RPS21, TUFM, IDI2, NAPA, SYNJ2BP, PRXL2A, ENO3, PLS3, CRYAB, DNPEP, XPNPEP1, VARS1, MCU, FKBP3, GGCT, REEP5, PARP1, MT-ATP6, GPD1L, DHRS7C, MYBPH, NDUFB4, MYL6B, RNH1, PDIA3, UBE2M, ATP5F1A, CANX, HDHD5, MYOZ3, HSPA8, CBR1, MYOM1, TST, RAN, FABP5, ACSS1, NDUFB9, NIT1, MTHFD1, XIRP1, PRKAB2, MT-CYB, SLC25A5, ARL6IP5, CA1, FARSB, CCT8, FECH, TOLLIP, LYPLA1, IDI1, TNNI1, ALDH1A1, CAV1, GPX1, AK2, APOA4, ACAD8, HNRNPA2B1, S100A9, THAP4, LDHB, PYGM, ACTC1, MRPS22, RPL18, ATP6V1A, HBB, PDLIM5, HNRNPDL, NIT2, ENO1, PSMD14, CAPN2, RPS18, MYH6, NEB, COX5A, HSDL2, MICOS13, MT-ND5, BCKDHB, PFKL, MCTS1, KPNB1, IVD, KIF5B, HSPA4, OXSM, GAMT, COL4A2, MYH13, HSPD1, IDH3G, DCN, ARHGDIA, SGCB, MYH7, CMYA5, YWHAG, HNRNPA3, DBI, MPI, SPTA1, ACSL1, PRDX4, CACNG1, ERP29, COX6C, COPS8, ELOC, TRRAP, SLC25A20, STBD1, CPT1B, CD36, PDLIM1, GRPEL1, PSMA4, PRKAR1A, RPN2, PADI2, MYH3, PNPO, CAVIN1, RPS16, CENPV, MDH1, PHPT1, TACO1, RPS3, ACAA2, COL6A1, ETFB, KGD4, CLTC, ATP5F1D, SYNPO, NT5C1A, NDUFS7, DCXR, NDUFA11, ARPC4, DLD, LDHA, PGK1, NUCLEOLIN, BTF3, PPP1R7, PROB1, SPEG, IDH1, EIF3K, CAND2, APEX1, SLC25A3, SRP14, HNRNPM, HAGH, PERM1, HADH, MEIOC, CYCS, SLC25A12, ANKRD2, NSFL1C, CNDP2, RPL27, ATP5MF, TMT1A, CAVIN2, PFN1, ATP2A2, HADHB, TMOD4, APOO, HSPB7, UCHL3, MUSTN1, PACSIN3, PHKG1, PTGES3, DMD, NCEH1, SYPL1, VPS35, RPS20, NDUFA8, CAPN3, MYL3, ATPAF1, OXSR1, RPL27A, PLEC, PSMA3, GYS1, BST2, TRAP1, NRAP, GOT2, CALML5, AHCY, SLC25A11, COQ10A, MIF, TMED10, RPL14, KNG1, APOOL, SAR1B, PRKAG1, RPN1, PSMA2, COQ7, TUBA4A, HSD17B12, NDUFB5, HSPB1, ECI1, PURA, CCT3, LRPPRC, ATP5PF, NDUFA7, MAVS, BLVRB, CUTC, PAFAH1B1, ENO2, MYL1, UGP2, RPS12, SDHB, FARSA, GCDH, PTPA, CBR4, TTR, HIBCH, PDHB, CSE1L, NDUFB3, CPT2, PSMB3, ESD, NIBAN1, HSD17B8, OPA1, SIRT5, UQCRH, TCP1, LAMB2, ACADVL, RCN2, ASS1, MB, EIF4E, ACTG1, MTX2, CRIP2, UQCRC2, YWHAB, PGM5, RPS14, NPM1, CASQ1, COPS2, S100A8, FERMT2, ANXA5, MGST3, HPX, PSMB2, RPS25, TIMM21, CACNB1, ACP1, OBSCN, TSFM, ALDH9A1, ACTB, ATP5F1C, ALDH5A1, AIFM1, PSMA5, ECHDC1, NDUFA2, KPRP, IGFN1, MAP2K6, MLEC, SYNPO2L, SLC25A6, LMOD3, ACO2, PPA2, MYH1, HNRNPD, SMYD1, GET3, PFKM, GSPT1, PRKAR2A, PLPBP, MAP2K1, CSTA, SERPINA1, PIN1, FLNA, EIF2S1, KLHL40, PAICS, PDXK, APRT, GSTT1, HADHA, PDAP1, KARS1, PSMB5, CCT7, HINT3, ADH5, GLO1, DSTN, SERPINB6, MLYCD, HBD, HSPA5, CALU, PGP, MRPS23, ATP1B1, A2M, SMS, MAPRE2, PSMC5, MSRB2, TNNI2, ARG1, AAMDC, ALDH2, DECR1, ECI2, PRDX1, PDK2, RYR1, COL18A1, CDSN, GLOD4, NDUFB7, FABP3, TIMM50, PSMD12, MYPN, S100A10, GSR, CSRP1, LRRC2, SBDS, ISOC2, DBT, RARS1, RPS17, SDHA, SUCLG1, PSMD11, DGLUCY, DSC1, BDH1, FKBP1A, ACTR3, TXNRD2, LMOD2, KLHL31, MYH15, OLA1, USO1, VCP, STRAP, COPS3, NDUFV1, ELOB, ORM1, DENR, PCBP1, ACAA1, ACADM, PSMA6, NME1, TXNRD1, TNNT3, ACTN4, NID1, BCS1L, PGD, RPS7, PLIN4, BCAT2, COQ3, NDUFV2, SERPINB12, SYNPO2, NACA, ECHS1, C1QBP, EHBP1L1, CMPK1, NDRG2, RTN2, ALDH7A1, COQ8A, EIF3J, PCBD2, MYOZ2, NDUFA6, COX5B, NDUFS6, SORBS1, OGN, PLIN3, RPL9, SLIRP, NDUFB10, CSTB, CACNA2D1, PRKACG, PSMD2, PPFIA3, AK1, ALDH1B1, GHITM, HMGCL, ASPA, GSTK1, TMEM143, DNPH1, EML2, GLRX5, PUDP, CEP250, COQ5, EIF4H, ACTN3, MSI2, NUBPL, ANXA1, IMPA2, ACAT1, TMEM38B, LRRC47, XRCC6, PPP3R1, STUB1, ALDH3A2, CAPN1, RPS11, ACTA1, MYH4, CUL2, HSPG2, SRL, WARS1, TIMM44, GOT1, ATAD1, AQP1, FAHD1, ASPH, TUBA8, VWF, STAC3, PREP, TGM3, PRMT1, GMPR, CD59, ADPRHL1, LUM, IDE, TPPP3, CAMK2A, CLIC5, TOMM70, GPS1, SMTNL1, MT-ND4, GYG1, IMMT, PSMA1, PANK4, EEF1B2, SUCLG2, CDH13, MAPK1, MYOZ1, KLHL41, PKP1, LANCL1, CRKL, COA6, ATP1A2, PFKFB2, SGCD, AGL, HSPA2, CPPED1, HBA1, HSP90AB1, NLRP6, DSG1, CAVIN4, FN3K, ISCA2, VAPB, PHKB, ATP5PD, RAB2A, ATP2A1, TF, RPL13, S100A1, ALDH6A1, EIF4A2, ANXA6, BKGD, FHL1, MYH16, RPS6KA3, GPD2, CKB, COL15A1, UQCRB, PCCB, LGALS7, MTPN, HSPA9, NT5C3A, RAB14, CUL5, DNAJA2, MLIP, ISOC1, COPS5, VIM, AKR1B1, AKR1A1, ECH1, HEBP2, PSMD13, LYRM7, CUL4A, IARS2, PGAM1, PLCD4, CRYZ, GAA, PPA1, SUCLA2, CKM, SARS2, CAST, MT-CO3, RIDA, COL6A3, AKR7A2, AIMP1, PPIA, DDB1, SYNCRIP, RPIA, PCCA, RAB7A, PKM, COMT, TTN, NDUFA5, RTN4, PDLIM3, VDAC2, CYRIB, CAP2, PCMT1, CAPNS1, ASAH1, PPP1R3A, PTPN13, MAP4, PGAM2, GPD1, PSMC6, AFG3L2, DCTN2, SCRN2, LDHD, PCYOX1, LSS, COX7B, BANF1, GC, CYC1, TMEM38A, ATP5F1B, NEDD8, NIPSNAP2, MYOT, GRHPR, MT-ND1, DDAH1, PLIN5, IDH3B, TMEM205, SERPINB1, VAPA, L2HGDH, CNBP, CA3, CZIB, UNC45B, GNAS, FGG, USP5, PARK7, BLVRA, PRDX6, MPC2, EEF1D, NDUFS4, EHD1, RAB10, EEF2, PEBP1, RAD23B, FLNB, RPL30, ACSF2, TPI1, GBE1, CDC42, ETFA, MAPT, NDUFA13, RPS4X, PBXIP1, LAMC1, RPS3A, OXCT1, PA2G4, MT-CO1, RPL17, CCT2, DUSP3, MYL5, HIBADH, LYZ, MTX1, CASQ2, STIP1, NPEPPS, KPNA4, MAOB, APOC3, HSPB2, CKMT2, TUBA1B, NAP1L1, EEF1A2, CCT6A, ACOT13, SCO1, NDUFS2, NTPCR, HINT1, MDH2, PFN2, VCL, CHD3, PTGES2, TGM5, COPS7A, TXNDC17, USP14, PMPCA, PCBD1, CHCHD3, NDUFS8, ALDOA, FBP2, CAPZB, ME2, YWHAZ, RPS13, ITGA7, ADHFE1, BSG, AHSA1, SLC16A1, TNNC2, RACK1, LRRC20, ACTN2, TALDO1, SPTBN1, RPL23, NDUFA9, SOD1, PSMD4, RAD23A, MYL11, ESYT1, NDUFS1, SLMAP, AUH, ACO1, NDUFS5, DHODH, QDPR, PIN4, EHD2, DNAJA4, RPS5, NAXD, PSMB6, PSME1, PSMC3, EIF5, GSS, TMEM126A, SDR39U1, TGM1, ASPRV1, CAPZA2, VDAC3, DSP, UBAC1, SMTNL2, CS, YTHDC2, BZW2, TUBB8, PRDX5, NAMPT, RTN4IP1, GDI2, PRDX3, BCL2L13, DPYSL3, PGM1, CYB5R3, MSN, HSPB6, APOA1, PDHX, APOBEC2, TPP1, HSP90B1, JSRP1, CAB39, RPS19, ABCB7, DARS1, SNX3, SLC4A1, NQO2, ABCA13, CSRP3, SYNM, HNRNPU, NDUFB8, ALDH1A2, PRDX2, ALDH4A1, PHKA1, CP, ANXA7, NNT, COL1A1, SLC27A1, ADSS1, HMGCS2, STOML2, PPP3CB, COPS6, BCKDHA, HK1, DDX1, TPM4, PPIF, IMPDH2, IDH2, ETFDH, CMBL, PSMF1, FAM162A, DLAT, CORO6, TRDN, JUP, HSP90AA1, GLRX3, COPS4, ITGB1, COX7A2, MYLK2, P4HB, FXN, STOM, SPTAN1, PSMD6, KATNAL2, UQCR10, PSMB4, KANK4, TUBB, MYOM2, MPST, IDH3A, MMUT, GNPDA1, EEF1G, CALR, LTA4H, TXNL1, PPP2R1A, FH, ADPRS, CISD1, PRMT5, SPTB, MT-ND3, COX6B1, ETHE1, KBTBD8, MYBPC2, CYB5R1, RPL7, KPNA3, RDX, NOL3, CRYM, TLN2, CFL2, ABHD10, LMCD1, CAMK2B, MYBPC1, OTUB1, TRIP10, PTGR1, JPH2, UCHL1, ATP5MG, RAB18, GPI, LMNB2, SDHC, EPHX1, ATP5ME, ANXA11, GSTP1, RAB21, PABPC4, EIF4G1, TMEM11, SERPINB4, FAH, MCCC2, PRKG1, ATP5IF1, TXN, ERLIN2, ENOPH1, LAMP2, NEXN, ACYP2, TMOD1, HINT2, ILK, CALD1

Column: 41467_2024_50632_MOESM12_ESM.xlsx-Reliability-Unnamed_8
Genes (836): GPD1L, SUCLG1, COPS6, RDX, SYPL2, CAST, ADSS1, SYNPO2L, XIRP1, CMYA5, OGN, ACP1, SLC25A12, NLRP6, RAB14, H4C1, STIM1, FUNDC2, MYBPC1, SYNM, DECR1, GPX4, CLIC5, DNAJB4, NT5C3A, LRPPRC, EEF1B2, HNRNPK, MAPK1, RPS7, CBR4, ITGB1, CUL1, CSRP3, MYH7, NAXD, ACY1, NIPSNAP2, EPHX1, GDI2, PPP5C, TPM3, RPN1, YWHAZ, TMT1A, IDH3B, ATP5PB, CZIB, TTN, GPI, KPNB1, CDC37, CASP14, ABHD14B, RAD23A, SLC25A20, PSMA4, DCN, JSRP1, IARS2, ARHGDIA, RTN2, CUL5, HBD, MAPT, GPT, S100A1, COPS2, LYPLA1, HHATL, AHNAK, HSP90AA1, APOBEC2, LYZ, HADH, SNTB1, MYOM3, JPH2, PADI2, NUTF2, PGRMC2, CMBL, ESD, EEF2, COL6A1, NDUFB11, KARS1, PAICS, MYOM1, MAOB, LDHB, ACTN1, PRKAR2A, DNPH1, SLC25A6, ANXA5, SMTNL2, CMPK1, PGK1, STRAP, CA2, MYOT, HSPE1, CASQ1, GC, ACOT9, HBB, NNT, ATP1A2, SBDS, LMOD3, TIMM50, HSP90AB1, GOT1, NDUFA11, SYNJ2BP, CCT6A, PRMT1, NDUFS5, C1QBP, DCD, SERPINB12, PDHB, PEPD, CENPV, OPA1, NDUFB10, TIMM44, HSPA9, RPL17, SERPINA1, COL6A3, TTR, HSPG2, PSMD4, NDUFA9, ARL6IP5, COX6B1, SYNPO, SUCLG2, SSBP1, SGCG, HNRNPD, GLRX3, PTGR1, CISD1, EIF3K, NDUFS2, DNAJC11, PDXK, COL6A2, LAMC1, SERPINC1, MT-CO3, FABP3, CD36, RTN4, MT-CO1, DES, IMPDH2, GSR, PDIA6, CPT1B, UBE2L3, CAMK2B, CS, EIF2S1, TPT1, PERM1, CCT2, FHOD1, ADPRHL1, UQCRC2, STBD1, BCL2L13, COQ6, ALDOA, CAPNS1, VDAC3, DCTN2, ADHFE1, BZW2, VCL, CYCS, NUBPL, NAPA, PROB1, RAD23B, LAMB1, HMGCL, CBR1, RPS12, CHCHD3, RAB7A, CANX, SPR, HINT1, HADHA, ATP1B1, NEB, WARS1, PLN, TCAP, UQCRC1, CACNG1, FHL3, PSMA6, IDH1, LAMA2, STIP1, VDAC2, HIBCH, CA3, TPM1, RPL4, ACADM, ERLIN2, C3, MYBPH, PUDP, HK1, NIPSNAP3B, UGP2, DDAH1, FTH1, CCT5, CRIP2, PRKACG, PSMD13, ATP5MG, CFL2, SYNPO2, SUCLA2, PSMC6, KLHL41, TUBA1B, MTX2, MYH9, LMOD2, TRAP1, ANXA1, TWF2, NAXE, BDH1, TCP1, CYRIB, HSPB6, COQ10A, NDUFA8, GRHPR, HSD17B10, ENDOG, FH, RAB10, RPL14, ECH1, ELOC, EHD2, LONP1, SH3BGR, PPP1R7, TMEM11, ALDH9A1, TF, RPS3, ACO2, NID2, YWHAB, NDUFV1, MGST3, SLC25A13, CDH13, ENO3, PHB1, RPS17, GDI1, COX4I1, SRL, ATP2A1, EEF1D, ALDH2, LACTB, LAP3, RPL10A, PSMA3, BIN1, PRDX1, ANXA11, PLIN3, NDUFS4, DDX1, ADSL, CAPN1, HSPB1, PPIF, AAMDC, UQCR10, HSPB2, ETFA, APOOL, COMT, PGP, PHKG1, ACTN3, CACNA1S, AKR1B1, GSTM2, FHL1, NT5C1A, CA1, PLEC, DNPEP, CAV1, AK3, PDHX, HDGF, PSMD14, ALDH1A1, PGAM2, EEF1A2, APOH, ACSL1, PRKCSH, PHB2, MYL3, RPL22, ASAH1, MICOS13, APOO, TXNL1, LAMB2, CCT3, EPRS1, OBSCN, SPTAN1, PSMC2, RPS3A, CSE1L, ALDH4A1, CKMT2, NDRG2, PSMB1, ASPH, NDUFA12, SOD1, YBX3, USP5, PABPC4, PIN1, ACAD8, RPL27A, ORM1, CYC1, PDCD6IP, BLMH, TXN, MAVS, MYOM2, FGB, CUTC, DLST, KPRP, CACNA2D1, MT-ND3, HNRNPM, EHBP1L1, YWHAG, PRKAR1A, JUP, CLTC, CALU, EEF1G, TUBB, ACOT13, MTHFD1, MYL1, TNNI2, ETFDH, GSS, ENDOD1, MDH1, ACADS, MPI, PRDX6, ALDH1L1, VAPB, ATP5MF, HNRNPA2B1, RPS25, RTCB, MT-CYB, PFKM, SGCD, SPTA1, MAP2K6, PIP, PHPT1, SDHB, VAPA, SDHC, MT-ND4, TUFM, FABP4, GSTP1, MYBPC2, PREP, SERPINB3, L2HGDH, UQCRB, DSG1, HEBP2, LMNA, ALDOC, ATIC, IAH1, MT-ND5, PACSIN3, COQ5, COL15A1, SLC25A4, COXFA4, PDLIM7, PRKAG1, CAPZA2, UNC45B, FGA, NDUFS1, S100A8, AKR7A2, IDH3A, UBA1, ATP5F1C, ALDH3A2, PTGES2, HSD17B12, RYR1, CAPZB, CRYAB, SMYD1, RPL11, CACNB1, GPD1, FGG, DHRS7, ENOPH1, TPI1, HIBADH, RCN2, RACK1, ENO1, CAB39, ATP2A3, PPA1, WDR1, PPP3CB, ATP5PD, SAMM50, CFL1, ACTB, PRDX3, NRAP, VDAC1, PRXL2A, NDUFV2, DUSP3, ADH5, MLEC, RPL7, MLIP, PPP3R1, PKP1, PRDX2, PEBP1, ACO1, TMED10, SOD2, ETHE1, CPT2, OTUB1, HAGH, GSTO1, BLVRB, SLC25A5, PSMD6, PSMD2, HSPA5, OGDH, PSMA5, RPLP2, ECI2, CAT, PFKL, PPFIA3, NAMPT, CAVIN4, GOT2, DNAJA2, KLHL40, TMOD1, DSC1, AZGP1, CKM, PPP1R3A, RNH1, UBAC1, MYOZ3, AKR1A1, PSMA1, TMOD4, ANXA4, MAP4, CAPN2, IDE, PBXIP1, TFAM, APRT, TXNRD1, AK1, NDUFA10, APOA1, ACTC1, GYG1, ACAD9, ISOC2, MT-ATP6, NSFL1C, STOML2, GPX1, IDH3G, NDUFB3, RPSA, COX5A, ACTN2, DSP, SELENBP1, CCT7, PFN1, HNRNPDL, CSTB, GLO1, DMD, HSPA4, FAHD1, GBE1, CCT8, TMEM126A, MTPN, DHRS7C, NDUFA6, ISOC1, NDUFS6, PDIA3, HPX, ATP5F1D, HBA1, MMUT, GAPDH, HSPA2, GMPR, AMPD1, FAH, LTA4H, ATP5F1B, RPS16, EIF4H, BAG3, CAND2, ACYP2, RAB2A, LRRC20, DGLUCY, SAR1B, HINT3, LMCD1, SLC25A3, RPL12, FKBP1A, HIGD1A, CAMK2D, CAPN3, RPL18, CTSD, MAP2K1, PGM1, ATP5F1A, DLAT, FBP2, NDUFS7, LANCL1, FN3K, PSMD1, PSME1, MYH13, MYPN, MYLK2, COX7A1, CRYZ, MAP3K20, CES2, RPL27, H1-0, HNRNPA3, IBA57, PCBD2, GSTM3, DCPH1, PTGES3, ACAA2, CALML5, TUBA4A, ANXA7, NDUFA5, FECH, SDHA, CASQ2, PTGR2, TUBB8, CD59, GANAB, PSMD3, MECR, NID1, A2M, ACSL3, RPL23, SPRYD4, GYS1, BSG, PSMB5, HSPB7, CYB5R1, ECI1, DYNC1H1, LDB3, SBSN, HSDL2, CAP2, COQ3, GAMT, CORO6, PSMB3, YWHAE, GPD2, CYB5R3, GRB2, GSTT1, ENO2, DCXR, SLC25A11, KANK4, RPS20, SLC4A1, NPM1, ATP5PO, P4HB, HSPB8, SERPINB6, GSPT1, CKB, FARSB, APEX1, COQ9, LETM1, PGAM1, CYB5B, HDHD5, VCP, COX5B, JPH1, NIBAN1, ACADVL, RPS19, PYGM, KPNA3, CDSN, PCBP1, ETFB, DNM1L, TOLLIP, USP14, ELOB, PARK7, PSMD11, ME1, DYSF, MYH15, PSMB6, CCT4, FKBP3, MYH1, CAVIN1, NDUFS8, COPS3, OLA1, MYH2, TSFM, TNNC2, NDUFB8, ACADSB, PRKAB2, GGCT, ABHD10, PFN2, RPS15A, FABP5, TLN1, TACO1, PPP2R1A, BANF1, LUM, PA2G4, CSTA, STAC3, ACTG1, NDUFB6, TST, IMMT, NDUFB9, UBE2M, MB, GNPDA1, BKGD, HSPD1, ACSF2, CRAT, IPO5, MDH2, PSMC1, MPST, MYH3, SCRN2, HADHB, AK2, TUBA8, NDUFS3, IMPA2, MYH4, OXSR1, PDHA1, PSMA2, SPTB, TOM1, RPS4X, RPL13, EIF4A2, PDLIM3, PCYOX1, PAFAH1B1, AFG3L2, ANKRD2, MYOZ1, DDB1, QDPR, LGALS1, MPC2, NDUFA13, GSTK1, COPS5, UCHL3, IDH2, RPS6KA3, COQ8A, APEH, GET3, CEP250, PSMC5, PPIA, PRDX5, OCIAD1, DARS1, SGCA, DNAJA3, SGCB, MYL11, PCMT1, PDLIM5, ACTN4, COQ7, ARG1, PLCD4, ATP5PF, ALDH5A1, LDHA, FLNC, NTPCR, ACTA1, IMPA1, VIM, MT-ND1, AIFM1, MACROD1, NACA, NAP1L4, ASPA, SIRT3, TRDN, HSPA8, ESYT1, AGL, HSP90B1, HRC, DLD, TNNT1, PSMB4, AHCY, CALR, UQCRH, AHSG, RPN2, PHKA1, ANXA6, ACAT1, SNTA1, PSMC3, PLIN4, ATP5MK, COPS4, PKM, CAVIN2, MCTS1, RPS14, EPM2A, NPEPPS, NIT2, TMEM143, MYL2, ALDH1B1, RAN, TNNT3, MT-CO2, MTCH2, ECHS1, PHKB, TRIM72, IGFN1, KATNAL2
